Paper: PMC12007578
Gene lists read by software from the paper's tables and supplementary files (Rummagene). Names were converted to human gene symbols, whatever the organism studied; row order is not kept.

Column: sciadv.ads7903.nxml-Table_2-Gene_name
Genes (21): ELMO3, PTH2R, SBDS, SMAD7, NUPR2, PFKL, UBA7, HEPHL1, KRT10, SERPINE2, EPB41L4A, BARX2, ACTBL2, BARD1, MYH2, ANKRD36B, LAT2, ACY3, VSIG10L2, SLC26A5, MSH3
